Paper: PMC7994532
Gene lists read by software from the paper's tables and supplementary files (Rummagene). Names were converted to human gene symbols, whatever the organism studied; row order is not kept.

Column: fnins-15-642745.nxml--Clock_genes
Caption: de novo loss-of-function variants of multiple clock genes, indicating functional abnormality of these genes (**Table 2**)  Clock gene polymorphisms in ASDNPAS2PER1PER2PER3ClOCKARNTLARNTL2NR1D1RORARORBCSNK1ETIMELESS
Genes (11): BMAL1, BMAL2, CSNK1E, NPAS2, NR1D1, PER1, PER2, PER3, RORA, RORB, TIMELESS
